Paper: PMC11491295
Gene lists read by software from the paper's tables and supplementary files (Rummagene). Names were converted to human gene symbols, whatever the organism studied; row order is not kept.

Column: JCMM-28-e70047.nxml-TABLE_2-Gene_name
Genes (11): IRS1 RNF43 PRKACA CD19 CREB3 VANGL1 DFFA LEFTY1 CSNK2A1 CCNG2 THBS3

Column: JCMM-28-e70047.nxml-TABLE_2-Gene_ID
Genes (8): CD19 THBS3 IRS1 CREB3 DFFA RNF43 LEFTY1 CCNG2

Column: JCMM-28-e70047-s001.docx-1-Gene_ID; JCMM-28-e70047-s001.docx-1-Gene_name
Genes (5): ALKBH5 YTHDC1 METTL14 ZC3H13 VIRMA

Column: JCMM-28-e70047-s001.docx-2-Gene
Genes (9): GAPDH YTHDC1 MMP8 VIRMA ALKBH5 IL32 ZC3H13 METTL14 GPX1
